Paper: PMC6613463
Gene lists read by software from the paper's tables and supplementary files (Rummagene). Names were converted to human gene symbols, whatever the organism studied; row order is not kept.

Column: CTI2-8-e1067-s001.xlsx-Sheet1-Gene_name
Caption: Interaction map of the **1**  Click here for additional data file
Genes (216): CTTN, GAB1, XRCC6, SDCBP, CLTC, TMSB4X, PCNA, PPP1CA, MID2, GAPDH, PTPN6, SRPK1, HIVEP1, PLCG2, RBPMS, ZNF417, LRSAM1, MAPK3, CALM1, TRIM41, SF1, CHD3, LCN2, VCP, ENO1, DIABLO, SIAH1, PGK1, SPICE1, UPF2, UBE2D2, PRDX6, HTRA2, PSMD2, UBE2E1, NEDD8, EXOSC7, PLCG1, ETS1, PDPK1, NCK1, SMC3, TRIM8, CDK6, LONP1, PSMA3, BHLHE40, LGALS1, MDM4, UBE2K, PTRH2, UBE2D1, FANCA, PAIP2, XIAP, CRYAB, TAX1BP1, A2M, CSNK2B, VAV2, RXRA, FYN, UBE2O, UBE2I, TRAF3, TFG, RAB4A, SUMO1, USP2, UBE3A, PPARG, NTAQ1, SNRNP70, SRC, RBM10, TNS2, WNK1, UBB, STAT3, ATXN1, UBE2V1, MAPK6, HSPB1, RBM4, PTPN11, SDCBP2, NR4A1, STUB1, UBA3, RAF1, PRPF6, TAB1, PPP1CC, UBC, XRCC5, GPI, VIM, EGFR, CEP135, F2, EPS15, SMAD1, IKBKG, TRAF6, TRIM27, PICK1, MLF1, RARA, PRPF40A, PRNP, PCBD1, PIK3R1, CBX5, MLF2, FANCG, CDC37, SYK, HSP90AA1, ZBTB25, CHERP, TTN, PLOD3, RNF167, TRIM5, NSD1, STX2, ZBTB16, ABL1, APPL2, PASK, HNRNPD, PKM, RNF115, ARNT, CSNK2A1, PDCD6IP, MNAT1, HMMR, PRPF19, WWP2, GOLGA2, SRPK2, SKP1, DLG4, VASP, HSP90AB1, KDM1A, CDKN1B, SCRIB, XCL1, NDEL1, YWHAE, CDC42, PABPC1, DAZAP2, WWP1, PIK3R3, GRB2, MAGEA11, NCOA3, LNX2, LDLRAP1, TSG101, PHC2, UBQLN2, BIN1, APOE, TOM1L1, MKRN3, PCM1, LSM3, SETBP1, MDM2, ABCB1, BECN1, TMEM17, DVL3, ERBB2, CRK, ALDOB, SSX2IP, PTGS1, SMAD3, FLNA, HSPA8, DNM2, EPN1, RXRB, AR, MAP3K7, LGALS3, SQSTM1, UFD1, CDKN1A, PLK1, ARRB2, OTX2, VKORC1, LNX1, MEOX2, CEP120, SNIP1, TLE5, ERBB3, EXOSC4, EP300, XRN1, YWHAZ, GET4, MAPK1, TP53, PAK1, CYCS, VDR, HNRNPK, GABARAP
